Paper: PMC5549301
Gene lists read by software from the paper's tables and supplementary files (Rummagene). Names were converted to human gene symbols, whatever the organism studied; row order is not kept.

Column: 12885_2017_Article_3524.nxml--Upstream_Regulator
Caption: treatment groups and three were shared between the sonidegib and combination treatment groups (Table **2A**)  Predicted upstream regulators in GOT1 tumors after sonidegib, 177Lu-octreotate, or a combination of both treatmentsSonidegibASUZ12CTBP1PRKCAHIC1miR-292b-5pLIN28BCHD4EZH2MAPK1Histone h3CtbpETS1BUpstream RegulatorINSFSHLh
Genes (11): LIN28B HIC1 INS PRKCA MAPK1 CHD4 BRD2 ETS1 SUZ12 CTBP1 EZH2
